Paper: PMC10711633
Gene lists read by software from the paper's tables and supplementary files (Rummagene). Names were converted to human gene symbols, whatever the organism studied; row order is not kept.

Column: ftox-05-1272368.nxml--Name_of_the_chemical
Caption: is 22.43% of the sorted articles (Table 2), we identified 10 chemicals as agonists (**Table 5**)  Potential androgen endocrine-disrupting agonist chemicals identified from the literature search11-OABFCFDDHTGENLNGMTP4SPRT
Genes (6): MCAT SPR TBXT CFB SLC10A4 CFD
